Gene lists read by software from the paper's tables and supplementary files (Rummagene). Names were converted to human gene symbols, whatever the organism studied; row order is not kept.

Genes (7): BMP4, CDH1, EIF3H, MYC, SMAD7, BMP2, RHPN2
Column: v1.xml-Table_1-Gene_locusa

Paper: PMC2846600
